Paper: PMC2883937
Source: Rummagene, which extracts columns of genes from supplementary tables. Genes are given as human symbols even where the study used another organism, and not in the table's order.

Column: zmk1922.nxml--Name
Caption: identification by MS/MS after careful comparison and gel line-up. Identified species are shown in **Table 1**  List of putative O-GlcNAcylated ribosomal proteins identified by MS/MSRPL8RPS6RPL15RPL6RPL4RPL7a/RPS3aRPSaRPL37RPL36aRPL29RPL26RPL27RPL21RPL13RPS11RPL17RPL3RPL5
Genes (15): RPL13, RPL4, RPL8, RPL26, RPL6, RPL29, RPL27, RPL37, RPL15, RPL5, RPL17, RPL3, RPS6, RPL21, RPS11
